Gene lists read by software from the paper's tables and supplementary files (Rummagene). Names were converted to human gene symbols, whatever the organism studied; row order is not kept.

Genes (10): C12orf57 C2 C3 C4A C5 C6 C7 C9 PLAC8 SUPT20H
Column: 41598_2022_Article_13136.nxml--NO
Caption: be used as a reference for the pastures of other grasslands. The grass species Grass**1**  Samples information for Grass1 datasetC1C2C3C4C5C6C7C8C9C10C11C12C13C14C15Total

Paper: PMC9151682
